Gene lists read by software from the paper's tables and supplementary files (Rummagene). Names were converted to human gene symbols, whatever the organism studied; row order is not kept.

Genes (5): KIF24, MXRA5, MT-CYB, PRLR, EXPH5
Column: ECE3-8-11399-s002.docx-0-Locus
Caption: Click here for additional data file

Paper: PMC6303702
